Paper: PMC11785563
Gene lists read by software from the paper's tables and supplementary files (Rummagene). Names were converted to human gene symbols, whatever the organism studied; row order is not kept.

Column: mmc1.docx-0-Gene
Genes (5): AKT1 CASP9 ZEB1 TP53 CDKN2A
